Paper: PMC9524349
Source: Rummagene, which extracts columns of genes from supplementary tables. Genes are given as human symbols even where the study used another organism, and not in the table's order.

Column: 41586_2022_5165_MOESM4_ESM.xlsx-Suppl_Table4-Unnamed_7
Caption: or biobanks with incident stroke ascertainment and 25 clinic-based case–control studies, comprising up to **1**  Supplementary Tables 1–56
Genes (45): FURIN, DEFB1, BNC2, SLC22A7, COBL, SH3PXD2A, CASZ1, ILF3, F11, PMF1, LRCH1, ANKRD33, PITX2, SH2B3, PROCR, LAMC1, LDLR, PDE3A, PRDM16, CDK6, ZFHX3, PTPN11, EVX1, ABO, ZCCHC14, HOXC4, TAP1, PRRX1, FOXF2, SWAP70, ATP2B1, EBF2, GRK5, TLNRD1, COL4A2, PTCH1, FIGN, NBEAL1, WNT2B, FGF5, MTMR4, HDAC9, CENPQ, PLSCR5, RPRML

Column: 41586_2022_5165_MOESM4_ESM.xlsx-Suppl_Table4-Supplementary_Table_4B_Genome-wide_significant_loci_in_different_analyses; 41586_2022_5165_MOESM4_ESM.xlsx-Suppl_Table4-Supplementary_Table_4C_Genome-wide_significant_loci_for_different_stroke_phenotypes
Caption: or biobanks with incident stroke ascertainment and 25 clinic-based case–control studies, comprising up to **1**  Supplementary Tables 1–56
Genes (55): PTPN11, DEFB1, BNC2, ZFHX3, TAP1, TLNRD1, THADA, ATP2B1, F11, PTCH1, SH3PXD2A, THAP5, EBF2, SWAP70, PROCR, RPRML, PDE3A, PITX2, KCNK3, LSP1, MMP12, PRRX1, ANKRD33, FIGN, CDK6, PIK3CG, HDAC9, GRK5, COL4A2, COBL, WNT2B, FGA, ABO, LPA, PRDM16, CASZ1, FGF5, LDLR, NBEAL1, ILF3, CENPQ, FURIN, SH2B3, LRCH1, SLC22A7, NOS3, HOXC4, FOXF2, HTRA1, PMF1, PLSCR5, ZCCHC14, MTMR4, EVX1, LAMC1

Column: 41586_2022_5165_MOESM4_ESM.xlsx-Suppl_Table6-Supplementary_Table_6_Gene-wide_significant_associations_with_stroke_all_types_and_subtypes_in_VEGAS_and_MAGMA_gene-based_tests; 41586_2022_5165_MOESM4_ESM.xlsx-Suppl_Table6-Unnamed_3
Caption: or biobanks with incident stroke ascertainment and 25 clinic-based case–control studies, comprising up to **1**  Supplementary Tables 1–56
Genes (88): PRDM16, HECTD4, PITX2, HOXC5, NAA25, ARMS2, SMARCA4, HNRNPA0, GSS, TMEM116, KLKB1, PMF1-BGLAP, TWIST1, HSF5, SLC25A44, RALGAPA1, RNF43, AGAP5, PTPN11, SLC22A7, EDEM2, ZNF318, HOXC4, MYL2, SEMA4A, RPL6, WDR12, LDLR, NBEAL1, F11, ABO, PROCR, USP38, TRAFD1, SYNPO2L, HTRA1, RPRML, SEC24C, MTMR4, CARF, MAMSTR, ERP29, MAPKAPK5, CUX2, CENPQ, TRPC4AP, GLYATL3, FGF5, CDK6, SH3PXD2A, SEPTIN4, PMF1, KCNK3, PAQR6, SH2B3, LRCH1, MPO, USP34, SLC44A2, PHETA1, NEURL1, MMP3, CRIP3, HOXB3, CHCHD1, STN1, ATXN2, ICA1L, FGA, PLRG1, ALDH2, WNT2B, FURIN, COL4A1, ATP2B1, MMP12, CCDC63, ACAD10, MYH7B, BRAP, CD96, PPM1H, FGB, FOXQ1, MMUT, FGG, ZFHX3, BGLAP

Column: 41586_2022_5165_MOESM4_ESM.xlsx-Suppl_Table7-Unnamed_3
Caption: or biobanks with incident stroke ascertainment and 25 clinic-based case–control studies, comprising up to **1**  Supplementary Tables 1–56
Genes (11): SYNPO2L, HNRNPA0, USP38, SEC24C, MAMSTR, USP34, RALGAPA1, CHCHD1, CD96, PPM1H, AGAP5

Column: 41586_2022_5165_MOESM4_ESM.xlsx-Suppl_Table9-Supplementary_Table_9_Genome-wide_significant_risk_loci_for_large_artery_stroke_in_a_multitrait_analysis_with_coronary_artery_disease
Caption: or biobanks with incident stroke ascertainment and 25 clinic-based case–control studies, comprising up to **1**  Supplementary Tables 1–56
Genes (14): THADA, SH2B3, FURIN, IL6R, FN1, FGD5, SWAP70, ABO, FLT1, LIPA, JCAD, LPA, MMP12, HDAC9

Column: 41586_2022_5165_MOESM4_ESM.xlsx-Suppl_Table15-Unnamed_1
Caption: or biobanks with incident stroke ascertainment and 25 clinic-based case–control studies, comprising up to **1**  Supplementary Tables 1–56
Genes (37): CASZ1, HDAC9, MTMR4, PMF1, LRCH1, PROCR, CDK6, PTCH1, FOXF2, ABO, PITX2, PRDM16, FGF5, MMP12, ZFHX3, CENPQ, PDE3A, FGA, TAP1, SH2B3, PIK3CG, COL4A2, ZCCHC14, FURIN, F11, GRK5, NBEAL1, KCNK3, BNC2, PRRX1, SH3PXD2A, ATP2B1, PTPN11, HTRA1, NOS3, COBL, LDLR

Column: 41586_2022_5165_MOESM4_ESM.xlsx-Suppl_Table16-Unnamed_10
Caption: or biobanks with incident stroke ascertainment and 25 clinic-based case–control studies, comprising up to **1**  Supplementary Tables 1–56
Genes (84): SLC22A7, IL6R, USP34, LRCH1, COL4A2, DEFB1, PRDM16, WNT2B, RPRML, FOXF2, PMF1, SHOC1, INPP5B, TLNRD1, DRC3, JCAD, ABO, PTPN11, THADA, F11, PDE3A, ATP2B1, LSP1, ILF3, DYM, DAZL, NCOR2, PTK2, CDK6, COBL, RMC1, PIK3CG, HTRA1, FGA, PTCH1, SH3PXD2A, ZCCHC14, OVOL1, RBM20, PITX2, FLT1, FGF5, PCDH18, NOS3, ZFHX3, GRK5, TSPAN19, HDAC9, KCNK3, NOA1, MMP12, NBEAL1, TMEM41B, CDH13, TRIM36, FIGN, BNC2, FURIN, ATP1B1, PROCR, LAMC1, THAP5, SH2B3, CASZ1, MTMR4, FGD5, SWAP70, PLSCR5, HOXC4, PRRX1, LPA, CENPQ, EBF2, EDNRA, EVX1, LDLR, FBN2, TAP1, HHIPL1, LIPA, ANKRD33, POLR2A, FN1, ARHGAP26

Column: 41586_2022_5165_MOESM4_ESM.xlsx-Suppl_Table_17-Unnamed_1
Caption: or biobanks with incident stroke ascertainment and 25 clinic-based case–control studies, comprising up to **1**  Supplementary Tables 1–56
Genes (28): F11, PROCR, ZFHX3, NBEAL1, LRCH1, FGG, MTMR4, COL4A2, ZCCHC14, MMP12, NOS3, PRDM16, CENPQ, PMF1, FOXF2, PIK3CG, SH2B3, FURIN, CASZ1, CDK6, HTRA1, PTPN11, ABO, PITX2, PRRX1, SH3PXD2A, THADA, GRK5

Column: 41586_2022_5165_MOESM4_ESM.xlsx-Suppl_Table_18-Unnamed_1
Caption: or biobanks with incident stroke ascertainment and 25 clinic-based case–control studies, comprising up to **1**  Supplementary Tables 1–56
Genes (9): COL4A2, ATP2B1, SH2B3, KCNK3, FGF5, PDE3A, WNT2B, SH3PXD2A, PITX2

Column: 41586_2022_5165_MOESM4_ESM.xlsx-Suppl_Table_19-Unnamed_1
Caption: or biobanks with incident stroke ascertainment and 25 clinic-based case–control studies, comprising up to **1**  Supplementary Tables 1–56
Genes (35): ABO, MMP12, PROCR, PTPN11, FGF5, LRCH1, COL4A2, PDE3A, GRK5, ATP2B1, NTMT2, CDK6, PRDM16, WNT2B, CASZ1, NBEAL1, KCNK3, SH2B3, PMF1, HTRA1, FGG, PIK3CG, PRRX1, F11, COL4A1, FURIN, FOXF2, THADA, PITX2, MTMR4, SH3PXD2A, NOS3, ZFHX3, ZCCHC14, CENPQ

Column: 41586_2022_5165_MOESM4_ESM.xlsx-Suppl_Table_27-Unnamed_2
Caption: or biobanks with incident stroke ascertainment and 25 clinic-based case–control studies, comprising up to **1**  Supplementary Tables 1–56
Genes (20): RUBCNL, ZFP36L2, SEPTIN4, CENPQ, TPRG1L, NBEAL1, CDH13, MYOZ1, SLK, CRIP3, PMF1, ICA1L, CCDC71L, ABO, SH3PXD2A, HTRA1, FURIN, FAM117B, RAB25, SLC25A44

Column: 41586_2022_5165_MOESM4_ESM.xlsx-Suppl_Table_30-Unnamed_1
Caption: or biobanks with incident stroke ascertainment and 25 clinic-based case–control studies, comprising up to **1**  Supplementary Tables 1–56
Genes (7): HSD17B12, TOM1L2, VPS36, PTPN11, PEX6, ICA1L, ALDH2

Column: 41586_2022_5165_MOESM4_ESM.xlsx-Suppl_Table_34-Supplementary_Table_34_Drugs_targeting_genes_that_are_causally_associated_with_stroke_risk_significant_MR_and_colocalization_analyses
Caption: or biobanks with incident stroke ascertainment and 25 clinic-based case–control studies, comprising up to **1**  Supplementary Tables 1–56
Genes (6): LAMC2, KLKB1, F11, GP1BA, VCAM1, PROC

Column: 41586_2022_5165_MOESM4_ESM.xlsx-Suppl_Table_38-Unnamed_7
Caption: or biobanks with incident stroke ascertainment and 25 clinic-based case–control studies, comprising up to **1**  Supplementary Tables 1–56
Genes (55): ATP2B1, ABO, WNT2B, MMP12, NOS3, ANKRD33, ZFHX3, SWAP70, PTCH1, CENPQ, PDE3A, HDAC9, PTPN11, EVX1, FGA, PRDM16, PRRX1, THAP5, FOXF2, LPA, PROCR, SLC22A7, THADA, NBEAL1, LDLR, HOXC4, LSP1, LAMC1, HTRA1, CDK6, GRK5, SH2B3, PIK3CG, PMF1, FGF5, MTMR4, SH3PXD2A, RPRML, TBX3, COL4A2, DEFB1, PITX2, SLC44A2, FURIN, KCNK3, BNC2, TAP1, PLSCR5, TLNRD1, F11, LRCH1, FIGN, CASZ1, EBF2, COBL

Column: 41586_2022_5165_MOESM4_ESM.xlsx-Suppl_Table_38-Unnamed_8
Caption: or biobanks with incident stroke ascertainment and 25 clinic-based case–control studies, comprising up to **1**  Supplementary Tables 1–56
Genes (25): FGG, RAB25, TWIST1, FAM117B, WDR12, TSPOAP1, SEPTIN4, LAMC2, ICA1L, MMUT, SLC25A44, BGLAP, CCDC71L, ALDH2, COL4A1, VEGFA, ZFP36L2, RUBCNL, STN1, TPRG1L, SLK, FOXC1, MYH7B, CRIP3, CARF

Column: 41586_2022_5165_MOESM4_ESM.xlsx-Suppl_Table_55-Unnamed_2
Caption: or biobanks with incident stroke ascertainment and 25 clinic-based case–control studies, comprising up to **1**  Supplementary Tables 1–56
Genes (55): COL4A2, TAP1, ZCCHC14, NOS3, SH3PXD2A, PTPN11, FGF5, THAP5, ZFHX3, PITX2, CENPQ, HTRA1, SLC22A7, DEFB1, HDAC9, PIK3CG, ANKRD33, TLNRD1, KCNK3, FURIN, COBL, FIGN, CASZ1, RPRML, FOXF2, NBEAL1, EVX1, PROCR, HOXC4, LRCH1, FGG, SLC44A2, LSP1, PDE3A, SH2B3, LAMC1, LPA, PLSCR5, WNT2B, F11, MMP12, PMF1, LDLR, MTMR4, ATP2B1, BNC2, EBF2, PTCH1, PRDM16, GRK5, SWAP70, ABO, PRRX1, THADA, CDK6
